Paper: PMC8156134
Source: Rummagene, which extracts columns of genes from supplementary tables. Genes are given as human symbols even where the study used another organism, and not in the table's order.

Column: PLD3-5-e00320-s003.xlsx-Sheet1-RP_family; PLD3-5-e00320-s008.xlsx-Data_S2_Stoichiometry_of_trans-RP_Family_Name
Caption: Each sample had two biological replicates. Description of sequenced samples is listed in Data **S1**  Table S1  Click here for additional data file
Genes (67): RPL35, RPL5, RPL11, RPL39, RPL18, RPL4, RPL15, RPL13, RPS29, RPL34, RPS5, RPS9, RPS8, RPS23, RPS25, RPS20, RPS27, RPS28, RPS14, RPL26, RPL3, RPL7, RPLP1, RPL37, RPLP2, UBA52, RPS6, RPS21, RPS13, RACK1, RPL30, RPL19, RPL32, RPS24, RPS10, RPL17, RPLP0, RPL14, RPL8, RPS18, RPL10, RPL36, RPS17, RPS26, RPL28, RPS11, RPL6, RPL21, RPL29, RPL27, RPS12, RPS2, RPL24, RPL9, RPL12, RPL31, RPS3, RPL41, RPS15, RPL23, RPS16, RPS7, FAU, RPL22, RPS19, RPS4X, RPL38
